Paper: PMC9342956
Source: Rummagene, which extracts columns of genes from supplementary tables. Genes are given as human symbols even where the study used another organism, and not in the table's order.

Column: elife-77405-supp2.docx-0-Gene_symbol
Caption: curved lines. For clear visualization, the original phenotypes reported by individual studies were simplified (**Supplementary file 2**)  Phenotypes associated with ARDS candidate genes from genome-wide association studies including at least 3000 samples
Genes (32): ANGPT1, AGT, LTA, MAP3K1, IL17A, IL1R1, EPAS1, SELP, KLK2, AGER, VWF, ACE, IL4, CXCL8, THBD, ANGPT2, NFE2L2, CARMIL1, IL18, PPFIA1, PPFIA4, VEGFA, TNF, PPFIA2, SFTPA2, HSPG2, SFTPD, MBL2, FLT1, CFTR, FER, VCAM1
